Paper: PMC8671593
Gene lists read by software from the paper's tables and supplementary files (Rummagene). Names were converted to human gene symbols, whatever the organism studied; row order is not kept.

Column: 43141_2021_268_MOESM2_ESM.xlsx-Sheet1-Unnamed_5
Caption: These **1**  Additional file 2: Supplementary Table 1. Autoinflammatory variants annotation and their classification according to the ACMG-AMP guidelines
Genes (35): TNFRSF11A MEFV IL10RA NOD2 SH3BP2 RNASEH2B IL36RN IFIH1 TNFRSF1A LPIN2 NLRP3 WDR1 RNASEH2C STING1 NCSTN AP1S3 PSTPIP1 OTULIN ADAR RBCK1 PLCG2 TREX1 PSMB8 RNASEH2A COPA NLRC4 NLRP7 IL10RB ADA2 NLRP12 CARD14 SAMHD1 SLC29A3 PSMB9 MVK

Column: 43141_2021_Article_268.nxml--Gene; 43141_2021_268_MOESM3_ESM.xlsx-Sheet1-Unnamed_2
Caption: analysis, we found 7 variants as pathogenic and 13 variants as likely pathogenic (Table **2**)  Pathogenic and likely pathogenic variants classified by ACMG-AMP guidelinesADARIL36RNAP1S3RNASEH2CMVKRNASEH2BPSTPIP1NOD2CARD14NLRP7NLRP12ADA2
Genes (12): NLRP7 NLRP12 IL36RN NOD2 PSTPIP1 AP1S3 MVK ADA2 CARD14 RNASEH2C RNASEH2B ADAR
